Paper: PMC8881430
Source: Rummagene, which extracts columns of genes from supplementary tables. Genes are given as human symbols even where the study used another organism, and not in the table's order.

Column: 432_2021_Article_3777.nxml--Unnamed_0
Caption: B-/T-cell receptor genes can help to distinguish BPDCN from lymphoid malignancies (Ishida and Kwong 20**1**)  Current markers are listed to delimit BPDCN from other myeloid malignanciesT-cell markerCD4CD3CD5CD7Myeloid markerCD33CD13CD14CD45MPONK-cell markerCD56Progenitor-/activation-markerCD34CD117TdtHLA-DR
Genes (11): ANPEP, CD14, CD33, CD34, CD4, CD5, CD7, KIT, MPO, NCAM1, PTPRC
